Paper: PMC11092395
Gene lists read by software from the paper's tables and supplementary files (Rummagene). Names were converted to human gene symbols, whatever the organism studied; row order is not kept.

Column: mmc3.xlsx-Supplementary_Table_S3-Supplementary_Table_S3_Antibodies_used_for_immunohistochemistry; mmc8.xlsx-Supplementary_Table_S8-Supplementary_Table_S8_The_diagnostic_performance_of_candidate_protein_biomarkers_in_the_discovery_cohort
Genes (9): GLB1, CDH17, RAB34, OXNAD1, FABP1, ATP1B3, MLPH, S100A14, KRT7

Column: mmc9.xlsx-Supplementary_Table_S9-Supplementary_Table_S9_The_diagnostic_performance_of_candidate_protein_biomarkers_in_the_validation_cohort
Genes (5): MLPH, KRT7, RAB34, CDH17, FABP1
